Source: Rummagene, which extracts columns of genes from supplementary tables. Genes are given as human symbols even where the study used another organism, and not in the table's order.

Genes (128): FOXK2, CEBPZ, CTCFL, STAT2, MITF, KDM4B, ZC3H11A, ZNF274, CTCF, XRCC4, E2F6, PHF8, ATF1, MAFK, STAT1, CHD1, SIX5, TRIM28, CUX1, CHD2, ZKSCAN1, GTF2B, HDAC2, CBX1, POLR2A, SIN3A, ELF1, SMARCA4, CBX5, EZH2, ETS1, MEF2A, CBX3, CREM, IKZF1, JUND, GATA2, ZNF24, FOS, BHLHE40, DEAF1, TEAD4, BRF2, ZNF143, DPF2, MAZ, PML, THAP1, REST, TBP, E2F4, ZNF263, MAX, NR2C2, EGR1, GABPA, ELK1, RCOR1, RBBP5, BACH1, JUN, MYC, POLR3A, ZMIZ1, NR2F2, ATF3, SP1, RAD21, RNF2, HDAC1, TAF7, BRF1, NFE2, JUNB, TBL1XR1, SRF, TCF7, MAFF, CEBPB, HMGN3, USF1, HMBOX1, MXI1, GTF3C2, USF2, NRF1, SP2, ETV6, MYNN, ZBTB33, ZBTB7A, HCFC1, SAP30, RUNX1, HDAC6, NFYB, BCLAF1, GTF2F1, SPI1, ZBED1, STAT5A, RFX5, NFYA, POLR3G, TARDBP, YY1, KDM5B, IRF1, BMI1, H2AZ1, BDP1, TAL1, TAF1, ZNF384, GATA1, ARID3A, FOSL1, SMARCB1, SMAD5, CCNT2, SMC3, ARNT, DDX20, SIRT6, EP300, SETDB1, TFDP1, UBTF
Column: supp_gr.225755.117_Supplemental_Table_S1.xls-ENCODE_DATA_csv-common_name
Caption: Supplemental Material

Genes (92): SMARCA4, ZBED1, POLR3A, TCF12, E2F4, MAFF, SMAD5, IRF3, SRF, ZNF274, NFYB, MAX, BRF2, SP1, BDP1, HDAC2, E2F6, CEBPB, NFE2, TEAD4, SMARCB1, UBTF, EGR1, JUND, ELF1, SIN3A, NRF1, YY1, POLR3G, JUN, BRF1, RCOR1, MAZ, STAT5A, CUX1, RFX5, STAT1, SUPT20H, ETV6, HCFC1, TARDBP, EP300, ZBTB33, IKZF1, TCF7, SIX5, ZNF384, ETS1, TBL1XR1, ZNF143, TCF7L2, NFYA, DPF2, EZH2, SPI1, BRCA1, FOSL1, GABPA, USF1, CBX3, CEBPZ, GTF3C2, BHLHE40, ELK1, PML, CHD2, FOS, MAFK, TBP, NR2F2, USF2, KAT2A, FOXM1, ATF3, NR2C2, GTF2F1, REST, SREBF2, MXI1, BCLAF1, ZZZ3, ZKSCAN1, TAF1, POLR2A, RAD21, MYC, CHD1, STAT3, CREM, SMC3, CTCF, MEF2A
Column: supp_gr.225755.117_Supplemental_Table_S2.xls-PreservedTFBindingOverlapStats-TF_Name
Caption: Supplemental Material

Paper: PMC5848612
